Source: Rummagene, which extracts columns of genes from supplementary tables. Genes are given as human symbols even where the study used another organism, and not in the table's order.

Genes (5): C3, C5, C2, C4A, C6
Column: ijms-26-09525.nxml-Table_1-A

Paper: PMC12525200
